Paper: PMC5896114 (part 2 of 3)
Source: Rummagene, which extracts columns of genes from supplementary tables. Genes are given as human symbols even where the study used another organism, and not in the table's order.

Column: 12864_2018_4647_MOESM7_ESM.xlsx-orthologs_of_523chicken-Gene_name; 12864_2018_4647_MOESM1_ESM.xls-chicken_transctipt-Gene_name
Genes (308): INPP5E, GSK3B, PPP1CB, DERA, RPS6KA3, NANP, SOS2, RPS6, MINPP1, PFKL, FBP2, BPGM, AKR1A1, SHMT1, PIP5K1B, ADIPOR1, MDH2, ABAT, MTMR6, PIK3CA, SLC37A4, GALK1, PGM3, RPS6KA2, HAO2, ATP1B3, ACSL5, PIK3CD, CALML3, CMAS, SLC27A4, ACAT2, PDE3B, IL6, GMPPB, RAPGEF1, GLA, ADCY3, GLO1, GLYCTK, GPR119, PHKA1, BDH1, PIK3C2G, PRKAG3, TBC1D4, GNE, ACAT1, PDPK1, FPGT, SLC2A2, HMGCL, GPI, POMC, SLC2A1, KCNJ11, RYR2, PI4KB, SNAP25, PCCA, GRHPR, ADCY2, PPP1R3C, PLCB4, SREBF1, ITPKA, CREBBP, EHHADH, HMGCS2, MLXIP, PRKCZ, PRPS2, CBLB, MTMR14, PHKG1, HMGCLL1, ACSL1, PIK3R5, DLAT, ALDH7A1, ACSL4, PRKCD, GNA11, CAMK2G, UXS1, SOCS1, GNPDA2, ADH5, ACACA, GRB2, HKDC1, CACNA1C, CHIA, FBP1, MTMR8, PRKAG2, SDHA, DBT, SUCLA2, UAP1, MKNK2, LDHD, GANC, JAK2, RAF1, ALDH6A1, ADCY7, PTPRF, INPPL1, NFKB1, PPP1R3A, SH2B2, ACSL3, CHRM3, ATP1B1, DNAAF10, IRS1, INPP5B, HAGHL, GALE, AMT, EP300, OGDHL, LCT, NPL, RBKS, CYB5R3, IDNK, GALT, SIRT1, GYS2, NANS, PTPN11, HK1, GLDC, EIF4EBP1, FCSK, ALDOB, PGM2L1, ATP1B4, AFMID, KCNN2, LEPR, ENO1, PCK1, GALM, UGP2, PGD, OGDH, BRAF, PKM, MTMR2, MTOR, ECHDC1, CREB3L2, SLC2A5, ACOD1, ENO2, MAPK10, KL, PIP4K2A, GAPDH, PRKAA1, ACSBG2, G6PC2, PFKFB4, MTMR1, OCRL, SYNJ2, PTPN1, PIKFYVE, PMM2, PLCZ1, MTMR3, ADPGK, NRAS, SUCLG1, SUCLG2, PRKCA, ACSS2, GCG, PLCD4, EIF4E2, IMPA2, PLCD1, ACLY, ECHS1, IDH1, ACSS1, PGP, SOCS4, GLP1R, PTEN, PHKB, ACADS, PFKFB2, EXOC7, PIP4K2B, MDH1, ITPR1, PFKP, KCNMB4, PRKAR2A, SHC3, PLCH1, RPIA, PIK3C2A, HADH, HAO1, PLCB1, RPS6KB1, IPMK, OGT, PYGB, CHUK, CPT1A, OGA, B4GALT2, MAP2K1, HEXB, CREB3L1, PRKAR1B, PRKACB, EIF4E1B, INPP5K, AGL, AGXT, PYGL, PRKCE, PPP1R3D, TSC2, CREB3L3, TIGAR, FH, PPP3CB, GCGR, CAMKK1, CAMK2A, BDH2, L2HGDH, ACO1, PLCG1, AKT1, MMUT, ATF4, PRKCI, ACSBG1, INPP4B, ADIPOQ, PGAM1, PIK3CB, ADCY9, ME1, TRADD, CRYL1, AACS, ACSM3, ACOT12, DHRS13, RGN, CRKL, SOCS2, PRKAR2B, GUSB, ACACB, ACYP1, PPP4R3A, ME3, XYLB, ACSS3, PPP1CC, PIK3CG, INPP5A, SHC2, PRKAA2, DLD, PRKAR1A, ATF2, ALDOC, NFKBIA, GNAQ, CBL, NPY, PHKA2, PRKAB2, CACNA1D, DLST, GNPNAT1, FOXO1, B4GALT1, SOCS3, HAGH, ITPR3, MCEE, HADHA, RPS6KA6, SLC27A6, TKT, MTMR4, ACO2, MAPK1, RHOQ, STAT3, CRK, KCNMB1, MAPK8, GNAT3, PIP5K1A

Column: 12864_2018_4647_MOESM7_ESM.xlsx-orthologs_of_523chicken-Human_gene_stable_ID
Genes (398): SNAP25, PGP, MGAM, PHKB, HMGCL, INPP5E, CREB3L2, ADH5, CREB3L1, PRKCA, GPI, INPP5K, FOXO1, NFKB1, PMM2, LDHA, SUCLG1, SDHD, SHMT1, IDH1, SOCS1, PRKAG3, FBP1, PLCD4, CYB5R5, PHKG1, ALDOB, HMGCS1, PFKP, UGT2B17, MDH1, PFKL, PLCH2, PLCH1, SLC27A4, PPP3CB, HAO2, XYLB, ACSBG1, BRAF, TIGAR, AGRP, MAPK8, PTPN11, PTEN, LDHAL6B, CBLB, UGP2, ATF4, CBL, NANS, GALK1, TBC1D4, HEXB, NPL, MTMR4, POMC, ITPR1, SLC2A2, PIP4K2A, CYB5R3, PFKFB2, PRKAB2, ALDH6A1, PLCB4, ALDH3A1, DHRS13, PI4KB, PIP4K2B, IDNK, ALDH3A2, SUCLG2, UGT1A8, ACSL3, UGT2B7, ECHS1, ADCYAP1R1, LDHAL6A, PRKACB, CALM3, SOCS2, SHC2, RPS6KB1, PIKFYVE, CALML3, EP300, ABAT, AKR1B10, INPP5B, AGL, GLP1R, UGT2B11, DNAAF10, UGT2B28, PRKCI, EXOC7, PRKAG2, CREB1, PRKAR1A, KL, HMGCS2, SHC3, ADCYAP1, KCNMB4, ACOT12, CD36, B4GALT2, CRKL, GRHPR, PRKAA1, PPP1R3D, CHRM3, PIK3R1, MTMR7, TKT, ACO1, HAGH, UGT1A9, GNPNAT1, OCRL, UGT1A7, CYB5R4, GCGR, RPIA, CACNA1D, KCNJ11, ADCY3, STAT3, IMPA2, P3R3URF-PIK3R3, HOGA1, PRKCE, OXCT2, SYNJ2, MTMR3, PDHA1, JAK2, GLDC, PPP1CB, AMY1B, MTOR, OGA, PGAM1, CREB3, CMAS, PGM2L1, IRS1, MAP2K1, INS-IGF2, ACADS, DLD, SREBF1, PLCD1, GNA11, ME1, GAPDH, UGT2B15, RAPGEF1, CRYL1, MINPP1, GANC, TSC1, INPPL1, UGT1A10, SDHA, EHHADH, GLYCTK, IL6, PIK3CB, ALDH7A1, ACSBG2, MLXIP, SLC5A1, EIF4E1B, PIK3C2A, GALE, OGDH, ADCY2, LDHC, PIK3R3, CAMK2A, HAGHL, DLST, OGDHL, PRKAR2A, MLX, SLC2A5, SH2B2, RAF1, PIP5K1C, INPP5A, UGT2A3, ATF2, UGT2A1, RPEL1, PIK3CD, MMUT, PPP3R1, GSK3B, ALDH2, RPS6KA6, FCSK, MCEE, CAMK2G, ACAT1, PYGL, CACNA1C, ACSL5, PI4K2A, ACSL1, ACACB, GNE, ENO1, RPS6, GUSB, INS, TRADD, FH, CRK, AMT, CALM2, PDHA2, OGT, MGAM2, PGAM4, PCCA, PRKCZ, IPPK, CAMKK1, DBT, GMPPB, ADPGK, IPMK, UGT2B4, GLA, ECHDC1, PTPRF, BDH1, MAP2K2, MKNK1, PRKAR1B, CPT1A, PRKAB1, PTPN1, AKR1A1, ACAT2, SOCS3, SLC37A4, HAO1, HK1, G6PC2, EIF4EBP1, PPP1R3A, GALM, PHKA2, PRPS2, MTMR8, ACSL4, EIF4E2, PHKA1, AACS, GNAQ, PGK1, FPGT, ACSM3, ITPKB, GMPPA, UGT2A2, ATP1B4, MDH2, PDE3B, MTMR6, DCXR, RPS6KA2, GALT, PRPS1, MAPK1, KCNN2, PIK3CA, ADIPOQ, AMY1A, PYGB, ADCY7, INPP4B, PRKCD, ADCY9, SOS2, AFMID, PLCG1, AKR1B15, UGT2B10, CHIA, SIRT1, GYS2, CREBBP, NRAS, NANP, CHUK, ACYP1, MTMR14, L2HGDH, ITPR3, PRPS1L1, ACYP2, UXS1, AMDHD2, ATP1B3, PIK3C2G, SLC27A6, RBKS, BPGM, ACOD1, PIK3R5, PIK3R2, SLC2A1, H6PD, PKM, MAPK10, BDH2, PLCZ1, CREB3L3, ACSS2, MTMR2, GRB2, SOCS4, AGXT, TPI1, HMGCLL1, LEPR, NPY, AMY2B, GLO1, LCT, KCNMA1, ENO2, NFKBIA, RPS6KA3, HADH, PIP5K1B, HADHA, AKT1, KCNMB1, MTM1, MTMR1, MKNK2, GNAT3, RHOQ, SHC4, PRKAR2B, PIK3CG, ACSS1, PRKAA2, RYR2, SUCLA2, RPE, ACACA, B4GALT1, PCK1, PPP1R3C, PDPK1, AMY1C, ADIPOR1, ATP1B1, UAP1, MLYCD, GPR119, OXCT1, ALDH9A1, DLAT, HKDC1, PGD, ACO2, TSC2, ITPKA, AKR1B1, RGN, ME3, PGK2, PFKFB4, GNPDA2, PPP4R3A, ACSS3, PGM3, FBP2, ACSL6, DERA, LDHD, INPP5J, ACLY, GCG, HK3, PPP1CC, ALDOC, ITPR2, SLC5A4, PLCB1, AMY2A, PIP5K1A

Column: 12864_2018_4647_MOESM7_ESM.xlsx-orthologs_of_523chicken-Human_gene_name
Genes (397): PHKA1, UGT2B7, ACAT1, CRK, MKNK1, ACAT2, AMY2A, PDPK1, ADCYAP1, NRAS, HK1, HAO2, AACS, STAT3, ADIPOR1, GNPDA2, INPP5B, GALE, SHC3, RHOQ, CALM2, GNE, CBL, POMC, ALDOC, NANS, PTPN11, ACOT12, ALDH7A1, LEPR, FH, CMAS, PFKP, GALM, ADCY9, PRKAA1, OGDH, ATP1B4, AMY2B, MAPK1, RPEL1, PKM, TSC2, RYR2, ITPKB, PPP3CB, TRADD, CREBBP, IDH1, AFMID, MLX, ACACA, PLCH1, ACYP1, SOCS3, PIK3R5, PIK3R1, OXCT1, CALML3, HK3, FBP1, KCNMB4, CYB5R3, SLC37A4, ACO2, CAMKK1, MTMR3, IPMK, CREB3L2, DLAT, SLC27A6, FPGT, FBP2, NPL, AMDHD2, PRKAR2B, G6PC2, DERA, NFKBIA, GSK3B, ALDH9A1, ITPR2, ITPR1, SOCS2, UGT2A3, AMY1C, TSC1, SLC2A2, INPP5E, DHRS13, AGRP, ACACB, PRKAB2, FOXO1, GLA, MLYCD, INS, ADCY2, AKR1B15, PIP5K1B, SLC2A5, PIP4K2A, AKR1B1, INPP5A, SIRT1, RGN, NFKB1, AGL, ME3, RAPGEF1, LDHAL6B, UGT2B28, PRKAB1, PRKCE, HMGCL, RAF1, RPS6KA3, EXOC7, DBT, GPR119, TBC1D4, PTPRF, SLC5A4, PRKCA, PLCB1, PIP4K2B, CACNA1C, PYGL, CBLB, PHKA2, ACSS1, MGAM, PGAM1, ACSS2, DLST, PPP1CB, KCNJ11, PRKACB, INS-IGF2, IRS1, OCRL, MTOR, IMPA2, PIK3CA, PLCH2, OGT, PIK3C2G, ABAT, ADCYAP1R1, GLP1R, PLCD1, PGK2, H6PD, UXS1, GNA11, AMY1B, RPS6KA6, PRPS1, HADH, ACSS3, KL, MTMR6, ACSL6, ADIPOQ, ACSL1, NANP, GPI, HAGH, MTM1, PIP5K1C, CPT1A, DLD, PIK3CD, RPS6, UGT2A1, PGM3, CACNA1D, PIK3CB, KCNMB1, GCGR, MKNK2, SUCLG2, CRKL, ITPR3, TPI1, XYLB, MDH1, SOS2, MMUT, UGT2B15, CHIA, SOCS1, CREB3L1, ADPGK, MAPK8, SNAP25, CRYL1, ECHDC1, MTMR2, PYGB, ATP1B3, CHRM3, ACSL5, SHC4, ACSM3, MINPP1, PIK3C2A, PGAM4, GANC, SHMT1, GNPNAT1, CALM3, LDHAL6A, ECHS1, PIP5K1A, BRAF, GNAT3, KCNN2, ATP1B1, ACSL4, ATF4, HMGCLL1, MGAM2, MTMR14, PHKG1, UGT2B4, AKT1, B4GALT1, B4GALT2, FCSK, GUSB, PCK1, INPPL1, SUCLA2, PGM2L1, MDH2, HKDC1, PFKFB2, ENO2, SLC5A1, ACSL3, AKR1A1, ACO1, SDHD, ACOD1, MCEE, UGT1A9, PPP3R1, GALK1, SHC2, RPE, SDHA, PPP4R3A, IDNK, HAO1, PIK3R2, PFKL, UAP1, CREB3, EIF4EBP1, PLCB4, PLCZ1, HMGCS2, PTPN1, SREBF1, EHHADH, HMGCS1, ACSBG1, ALDH3A1, ALDH6A1, LDHD, MAP2K2, ACYP2, IPPK, ACADS, MTMR7, PPP1R3D, CHUK, SUCLG1, RBKS, MTMR4, PRKAR2A, RPIA, NPY, RPS6KB1, MAP2K1, GRB2, LDHA, AKR1B10, GLO1, MLXIP, PRKAG3, GMPPA, ENO1, INPP4B, UGT1A8, TKT, IL6, PGD, SOCS4, UGP2, GAPDH, ATF2, TIGAR, ALDH2, CYB5R5, DCXR, GLDC, ME1, PHKB, BDH2, UGT1A7, ADCY3, ADH5, HADHA, ITPKA, PGK1, PRKAR1A, ALDH3A2, ACLY, PDHA2, CREB1, RPS6KA2, BPGM, PRKAR1B, UGT2A2, MTMR8, PFKFB4, HOGA1, PPP1R3C, GCG, PRKCD, PIK3CG, CAMK2G, PPP1CC, PLCD4, PRKAG2, L2HGDH, EP300, MAPK10, GMPPB, CYB5R4, GLYCTK, GNAQ, AMY1A, MTMR1, EIF4E2, PI4KB, KCNMA1, OGA, UGT2B10, SLC27A4, PDE3B, PMM2, HAGHL, PDHA1, ACSBG2, PRKCZ, PPP1R3A, PGP, PRKCI, CREB3L3, ADCY7, PRPS1L1, HEXB, PCCA, PTEN, AMT, EIF4E1B, BDH1, UGT2B11, PRPS2, PRKAA2, LDHC, GYS2, PLCG1, OXCT2, CAMK2A, SLC2A1, CD36, INPP5K, GALT, INPP5J, JAK2, OGDHL, DNAAF10, UGT2B17, LCT, PIK3R3, SH2B2, AGXT, ALDOB, GRHPR, UGT1A10, SYNJ2, PIKFYVE, PI4K2A

Column: 12864_2018_4647_MOESM7_ESM.xlsx-orthologs_of_666mouse-Human_gene_stable_ID
Genes (626): PRKCB, ITPR1, IPPK, PIP4K2A, IMPA2, ADIPOR1, HAGHL, CAMK2G, PLCE1, AMY1C, CPT1C, MTOR, HK1, ACSM3, OXCT2, SLC27A3, MTMR6, NANS, RHOQ, RAPGEF4, B4GALT1, CS, PPARA, TKTL1, PRKCD, ACACA, SH2B2, CDIPT, PPP4R3A, UAP1, CBLB, HMGCLL1, EIF4E1B, TKT, MMUT, UGT2B4, PFKFB1, PDPK1, SOCS4, PCCA, ITPR3, ITPKA, GRB2, UGDH, ARAF, NFKB1, HADHA, SOCS2, GNPNAT1, MTMR2, ADH5, HMGCS1, RPS6KA2, CREB3L1, PPP1R3E, AACS, ISYNA1, CCKAR, ADCY2, FXYD2, HK2, LIPE, MCEE, GBE1, CBL, PHKA2, UGT1A1, RGN, IKBKG, PFKFB2, HK3, RHEB, MLX, PYGM, NPY, PRPS1, ADIPOQ, MTMR7, AKR1A1, ADH4, PPP1R3F, PIK3CD, AGL, ECHS1, ACADM, ACOD1, PC, CYB5R4, BDH2, IDH3B, RPS6KA6, GSK3B, CRTC2, INPP1, DCXR, HADH, ADCY8, CYB5R1, GAD1, ADCYAP1, KCNJ11, PLCD3, ACSBG1, PRKAR1B, TPI1, ACSL6, TSC1, ACADS, PDHX, TAS1R3, STAT3, TNFRSF1B, LTA, TALDO1, GNPDA2, SUCLA2, SIK2, PLCG1, PI4KB, CYB5R5, ACACB, FCSK, RPS6KA3, TAS1R2, ALDH16A1, BPGM, IRS2, KCNMB4, ITPK1, PRKAR1A, PTEN, MAPK8, EIF4E2, GRHPR, PIK3C2G, TRPM4, MAPK1, CREB5, ENO3, PIK3R3, DHRS13, ALDOA, MPI, ALDH1A3, SYNJ2, PGK2, NANP, MAP2K2, GAPDH, ALDH3B1, PRKCG, ELK1, PRPS2, IDNK, GPI, CAMK2A, PRKACB, DLAT, PGM3, PIP4K2C, BCKDHB, ME2, PHKG1, CRK, BCKDHA, PRPS1L1, GLA, GNAS, CAT, PCK2, AKR1B10, AGXT, PRKAG1, ADCY1, PTPN1, ADCY5, MIOX, PDHA1, PPP3CB, BDH1, TKTL2, GYS2, G6PC2, IL6, CACNA1S, GFPT1, PLCB4, TNFRSF1A, PPP4R3B, GLO1, LDHA, PRKAG3, LDHD, PGM2L1, INPP5E, SI, CHRM3, MDH2, NPL, SIK1, PPARGC1A, STK11, GLUL, PGM2, HAO1, PIP4K2B, MKNK1, IDH3G, IDH1, SUCLG1, INPP4A, FLOT2, RAF1, INPP5D, PPP1CB, UGT2A1, OGT, INPP4B, PHKB, ATP1A1, RELA, HOGA1, ACSS3, GLP1R, EIF4EBP1, IMPA1, L2HGDH, GANC, MAP2K1, IDH2, ME1, CRKL, H6PD, INS, RPTOR, PPP3R2, UGT2B10, FBP1, ALDOC, PFKP, LEP, PPARGC1B, RPE, PFKFB3, PIK3C3, CALML3, ALDH7A1, KCNMA1, OXCT1, CHUK, PPP1CA, PCK1, PTPRF, ACSL4, G6PD, ACSM4, RPIA, LCT, CREB3, ALDH3A2, PPP1R3D, ADH1B, UAP1L1, UGT2B11, ALDH5A1, SREBF1, GFPT2, SLC2A2, POMC, PGM1, CYB5R3, ATP1A4, ACYP1, ATP1B3, DLD, PIP5K1A, NFKBIB, MINPP1, STX1A, ACAT1, LDHC, SLC27A4, AKR1B15, ADCY3, SYNJ1, PRKAA1, RBKS, MTMR3, CAMKK1, GALT, EHHADH, NAGK, ME3, ATF2, SORBS1, BRAF, IKBKB, CACNA1D, SHC4, AMY2A, CRYL1, HMGCL, PRKCE, ADCY7, GNE, MAPK9, PDX1, SDHC, CAMK2B, ACSM2B, PRMT1, PIP5K1C, PIKFYVE, SNAP25, PGAM1, SOCS3, ADCY9, GAPDHS, UGT2A3, ADCY6, HEXA, SOS1, AMT, PRKAR2A, GPR119, IPMK, FPGT, EP300, PPP3CA, CMAS, SLC27A2, PLCB1, NOS3, PPP1R3C, PRKAB1, PIK3CB, OCRL, PKM, KHK, RENBP, ACSS2, GCSH, AKR1E2, AMY1A, PDE3B, ACSM1, PIK3CG, ACLY, CPT1A, PRKAB2, PI4K2B, ACSL5, FBP2, GAA, ALDH1B1, FOXO1, UGT2A2, AKT1, PPP3CC, NFKBIA, OGA, ALDH9A1, SIRT1, ADH7, GNAQ, KRAS, SHMT1, INPP5J, SLC2A4, HAO2, CBLC, PMM1, ENPP3, PPP4C, SLC27A1, NR1H2, PGD, EXOC7, PPP1CC, TKFC, CACNA1C, G6PC3, ACO1, TIGAR, PIP5K1B, PI4KA, DLST, PRKAG2, PLCH1, KCNMB1, INPPL1, ATP1A3, ENO1, PIK3R1, AKT3, PLCG2, SLC2A1, OGDHL, MLXIP, FLOT1, P3R3URF-PIK3R3, PTPN11, CHIA, GALE, JAK2, SHMT2, ACOT12, ACSM2A, PRKCZ, PYGL, PRKAA2, INPP5B, GYS1, CALML5, SOS2, INPP5K, ITPR2, KCNU1, GNPDA1, RPS6KA1, GMDS, MAPK3, GLB1, PRKCQ, GCG, PRKCA, PCLO, INSR, ACSL1, NRAS, SHC1, ABAT, BAD, TRADD, CREBBP, RXRA, PCCB, SORD, HYI, PDHA2, CYB5R2, PIK3R2, HMGCS2, UGT2B7, DBT, PPP1R3A, GIP, ABCC8, SDHA, ADH1A, IDH3A, ADPGK, ALDH3A1, PHKA1, AMY2B, RPS6KB2, AFMID, PYGB, CHIT1, PIK3C2B, GALM, ENO2, CPT1B, ATP1B1, PFKL, CACNA1F, SLC5A1, ALDH6A1, ITPKB, UXS1, UGT1A8, PGAM2, UGT1A4, ACSS1, SLC37A4, OGDH, UGT1A7, LDHAL6B, OVGP1, RAB3A, KCNMB2, PRKACA, PTPA, BPNT2, UGT2B15, SLC27A6, CREB3L3, SDHB, PPP1R3B, KCNMB3, TRIB3, ADH6, KCNN4, PLCB3, TRIP10, MTMR14, PFKFB4, TNF, LOC102724428, PHKG2, PKLR, B4GALT2, GFUS, EIF4E, PGLS, G6PC1, SHC3, MDH1, ADIPOR2, INPP5A, ACO2, RYR2, LALBA, PGK1, MKNK2, LEPR, ITPKC, NR1H3, CREB3L4, PGP, ATF6B, ADH1C, UGT1A10, PLCB2, AKR1B1, GCK, XYLB, CD36, ADCYAP1R1, FFAR1, SLC27A5, IRS4, ACYP2, KCNN2, MTMR4, SLC2A5, IRS1, AKT2, CREB3L2, ACSBG2, TREH, GALK1, GLYCTK, MTMR1, PLCD4, KL, UGT2B28, PIP5KL1, HIBCH, KCNN3, PLCH2, MAPK10, UGP2, HRAS, VAMP2, PIK3R5, GUSB, RAPGEF1, GMPPA, PRKCI, MLXIPL, GLDC, CALM3, SOCS1, GAD2, TSC2, UGT1A9, PI4K2A, ATP1B4, ALDH2, HAGH, PPP3R1, PIK3C2A, RXRB, ENPP1, SUCLG2, KCNN1, RIMS2, ATP1B2, ECHDC1, AMDHD2, MLYCD, FH, ACSM5, PIK3CA, MTM1, GMPPB, HEXB, NFKBIE, TRAF2, PFKM, GCGR, LDHB, PPP4R3C, RXRG, ACAT2, PLCZ1, DERA, PMM2, FASN, ATP1A2, ACSL3, UGT2B17, RPS6KB1, GNAT3, SHC2, ADCY4, MGAM, RPEL1, AGRP, PRKAR2B, CAMKK2, ATF4, GNA11, HKDC1, PLCD1, ALDH3B2, PDHB, UGT1A6, DHDH, SDHD, CREB1, GSK3A, AMY1B, ALDOB, TBC1D4

Column: 12864_2018_4647_MOESM7_ESM.xlsx-orthologs_of_666mouse-Human_gene_name
Genes (626): CCKAR, ADCY6, GALT, CALML5, SOS1, ADCY5, ALDH6A1, PGP, POMC, PIK3R3, PPP4R3A, CREBBP, PMM2, EP300, UGT1A8, ACOT12, ACO1, NRAS, AKT3, KHK, ATP1A4, EIF4E2, PIP5K1B, PRKCG, PIP4K2B, NAGK, G6PC3, NPL, PPP4R3B, OXCT1, FBP2, MTMR4, SLC2A1, ACSM1, EXOC7, ACSL6, CREB5, GNPDA2, PLCB2, UGT1A6, PLCZ1, CREB3L1, MAP2K1, PC, CAMK2A, ACSS2, RPS6KB1, MTMR1, CPT1C, PIP5K1A, MKNK2, RAPGEF1, PIK3C2G, IDNK, ACSL4, CACNA1F, PRKAR1A, ALDH3B2, INSR, AKR1B10, SI, ENO2, ADCY7, PIP5KL1, ATP1A1, TKTL1, RBKS, LTA, MDH2, HEXB, SH2B2, PRPS2, SHMT2, UGT2B4, PDHB, SLC27A2, PRKAB1, PGAM1, ALDOA, EIF4E, GNAT3, L2HGDH, AMY1A, PPP3CA, GNAQ, PIP5K1C, GCG, GAPDHS, ADH6, UAP1, PRKCQ, KCNN1, GCGR, TSC2, GLYCTK, MTM1, INPP4B, EIF4EBP1, PLCB1, ECHDC1, ADCY3, CPT1B, PCCA, G6PC1, LCT, CHRM3, PLCG1, SHMT1, GMDS, G6PC2, GYS1, MPI, GLUL, RPS6KA3, ATP1B1, LDHAL6B, SDHB, TBC1D4, UGDH, ACSS3, PIK3CA, PHKB, UXS1, PYGL, CRTC2, CRKL, GUSB, SLC2A5, ALDH5A1, PPARGC1B, PPP1R3C, AFMID, HAGH, TRAF2, ACSL5, RIMS2, SDHD, IDH3A, NFKB1, MLYCD, PLCD4, PPP4C, PIK3R5, ADCYAP1R1, CHUK, FH, OCRL, AMY1B, CPT1A, ITPKB, G6PD, ATP1B2, DHRS13, ALDH3A2, TRPM4, HKDC1, SHC2, AMY1C, OXCT2, ENO3, PLCD3, HADHA, RPIA, GSK3A, IDH3G, PDPK1, FASN, SLC27A4, TIGAR, ALDOB, ADH7, FFAR1, ECHS1, GMPPA, ME2, RXRA, GAD1, TNFRSF1B, ALDH16A1, KCNN3, GALE, ADCY8, PRKAR2B, RELA, HK3, MLXIP, H6PD, INPP5B, ME3, PCLO, PLCH1, UGT2B17, ADH1A, BDH2, CACNA1D, ADIPOR1, OVGP1, DLAT, MTMR2, OGA, GNPDA1, UGT2B7, ATF2, RHOQ, ALDH3A1, SLC27A5, CAMK2B, CACNA1C, KRAS, CREB3L4, B4GALT2, SOCS1, PIP4K2C, INPP5K, PRPS1L1, MTOR, UAP1L1, AMT, BDH1, PGAM2, AGXT, ADPGK, ADCY4, PPARA, ACADS, PIK3C2A, CYB5R3, ITPKC, ENPP1, SLC27A3, ACSM2A, RAF1, ACAT1, PPP1CB, DLST, PLCH2, ACSL3, PPP1R3F, PPP1R3E, GIP, RPS6KA6, KCNMB3, PGK2, UGT2A1, PIK3CD, TRIP10, ADH1C, PRKCA, MTMR14, SLC5A1, CHIT1, SIK2, DHDH, PTPRF, PFKL, ADCY1, TPI1, UGT2A2, AGL, SHC4, PGM3, ACSS1, PPP3CB, TKT, INPPL1, PDHA1, ADCYAP1, ADH5, PRKAG1, PGM1, PIK3R1, RGN, AKR1A1, CALM3, KCNMA1, MLX, PPP1R3B, PIK3CB, ATF6B, SIK1, VAMP2, PLCE1, ME1, SHC1, PPP1R3A, ACSL1, ENPP3, PRPS1, TKFC, UGT1A4, TNF, PCK2, NFKBIA, SREBF1, PPARGC1A, HRAS, UGT1A1, CYB5R1, UGT1A9, ACSM2B, KCNJ11, ADH4, ACYP2, SLC27A6, FOXO1, ADIPOQ, NANP, PCK1, ATP1A2, NR1H3, AMY2B, PRKCD, PRKCE, GMPPB, ALDH1A3, CALML3, SOS2, SNAP25, PLCB4, SDHC, AKT1, PPP1R3D, AMDHD2, CDIPT, PI4K2A, PRKACB, ACACB, SLC37A4, GNA11, SDHA, PHKG1, TAS1R3, PMM1, ATP1A3, RXRG, INPP1, GRB2, UGT2B28, STX1A, EIF4E1B, IDH3B, GCSH, PGK1, ISYNA1, IDH1, TALDO1, UGT1A7, HADH, IMPA1, FBP1, SYNJ1, SYNJ2, HK2, PFKFB3, ALDH1B1, ITPKA, ATF4, SOCS4, GLA, FLOT1, ALDH7A1, CREB1, TNFRSF1A, PRKAB2, PDE3B, INPP5D, PIK3C2B, ITPK1, IRS1, RPE, PFKM, ACO2, BCKDHB, STK11, ABAT, CBLC, LDHD, ADCY9, GPR119, PRKAR2A, GFUS, GSK3B, GRHPR, XYLB, GPI, SLC2A2, DLD, RPEL1, GNAS, INPP5E, RYR2, PFKFB4, LALBA, MAP2K2, PGD, LEP, CAMKK1, FCSK, PHKG2, CHIA, ATP1B3, KL, PTPN11, MAPK8, INPP5J, ATP1B4, PDX1, PRKACA, ACAT2, PCCB, FLOT2, STAT3, FXYD2, ACACA, ACSM3, RXRB, PRKAA1, CYB5R4, MCEE, PTEN, PIK3R2, FPGT, SLC2A4, SLC27A1, PKM, PRKAA2, CAT, PFKFB1, PHKA1, GALM, PRKAG2, GYS2, UGT2B15, PRKAG3, GFPT2, AGRP, NFKBIB, PPP3CC, KCNN4, MDH1, MAPK1, PIK3CG, NR1H2, ITPR1, HAO1, PFKFB2, IRS4, CMAS, RPS6KA1, PPP3R1, ACSM5, OGDH, AKR1E2, GCK, SOCS2, BCKDHA, DCXR, UGT2B11, RPTOR, SUCLA2, MTMR7, KCNU1, GNPNAT1, CD36, BPGM, PI4K2B, DERA, IKBKB, UGP2, SOCS3, RAB3A, IL6, SORD, PTPN1, CRK, OGT, CBLB, RENBP, TSC1, CYB5R2, PGM2, ENO1, NANS, ITPR2, MGAM, ACOD1, CS, MLXIPL, LDHA, GLDC, RAPGEF4, ALDH3B1, GAD2, KCNMB4, CREB3, PGM2L1, CREB3L3, ADCY2, PRKCZ, NOS3, GNE, NPY, GLB1, ELK1, B4GALT1, RHEB, UGT1A5, GFPT1, INPP5A, HAO2, PIKFYVE, ALDOC, AKR1B15, CAMKK2, PI4KA, KCNMB2, GAPDH, PDHA2, PRKCB, ACSM4, PI4KB, AKR1B1, PFKP, PPP1CC, GALK1, HYI, RPS6KA2, BRAF, INPP4A, MINPP1, PRKAR1B, UGT1A3, IPMK, AMY2A, MKNK1, GAA, HMGCLL1, HK1, PPP1CA, BPNT2, PRMT1, PGLS, PDHX, PLCD1, MTMR3, NFKBIE, PPP4R3C, INS, ACSBG2, CYB5R5, ALDH2, HEXA, HOGA1, CREB3L2, ACLY, IKBKG, MMUT, LDHC, RPS6KB2, CBL, HMGCS2, SUCLG1, BAD, KCNN2, IMPA2, HAGHL, HMGCS1, CAMK2G, LDHB, PLCG2, UGT2B10, IPPK, TRADD, PYGM, UGT1A10, HIBCH, PIK3C3, AACS, CACNA1S, PYGB, GBE1, TRIB3, GLP1R, KCNMB1, ABCC8, CRYL1, PLCB3, LEPR, ACADM, UGT2A3, EHHADH, IRS2, ADH1B, ACSBG1, DBT, IDH2, AKT2, SIRT1, MAPK10, ACYP1, TREH, PRKCI, LIPE, JAK2, PHKA2, SUCLG2, SHC3, MAPK9, MAPK3, TKTL2, ARAF, ALDH9A1, PPP3R2, PKLR, ADIPOR2, GLO1, GANC, PTPA, MIOX, ITPR3, OGDHL, SORBS1, TAS1R2, PIP4K2A, HMGCL, MTMR6

Column: 12864_2018_4647_MOESM7_ESM.xlsx-orthologs_of_666mouse-Chicken_gene_name
Genes (422): AKR1B1, RPS6KB2, AGXT, RHOQ, GPR119, PRKCB, RPS6KA2, TBC1D4, TKT, DHRS13, HAO2, ACSS3, L2HGDH, PLCG1, CRYL1, PPARGC1A, MTMR3, CBLB, OGDH, KCNN1, PPP1R3C, PRKACB, SUCLG2, SLC37A4, PIK3CA, ACSL3, PGAM1, PLCB4, CMAS, PTEN, GLB1, HKDC1, ECHDC1, PHKG1, RPTOR, CREBBP, TSC2, ATP1B1, MAPK8, PRKCA, ADCY9, BPNT2, PFKFB3, PRKCI, ACACA, PRKCE, PDHX, GFPT2, MTMR2, FBP2, OCRL, GLYCTK, ACOT12, KL, GLUL, FLOT2, PRKCD, ENO2, ITPKA, CAMK2A, KRAS, PIK3C2B, IL6, PRKAR2B, RAB3A, INPP5A, DBT, HMGCS2, ADCY7, OGT, SOCS1, STAT3, PPP1CA, ADPGK, GUSB, OGDHL, PIK3C2A, ALDOB, ADCY1, GCSH, RPS6, GNAT3, MLXIPL, EXOC7, CPT1A, CREB5, PKM, RPS6KB1, MAPK1, INPP4A, PPP3CA, SOS2, ALDH1A3, INPP5B, PGM3, AFMID, NPL, PIKFYVE, HADH, NFKBIE, CAMKK1, PPP1R3B, SOS1, ACLY, INPP5E, UAP1L1, SLC27A4, SUCLA2, ALDH7A1, PPP1CB, ACAT1, ITPR3, PIK3C2G, SLC2A1, GALM, CAMK2B, ALDOC, MTMR6, SH2B2, CAMKK2, ISYNA1, ENO1, PIK3CG, PI4KB, EIF4EBP1, TAS1R3, UGDH, BDH2, SDHB, PGM2, ACO1, AGL, HYI, ME1, PI4KA, HEXB, PLCB2, MDH2, GLP1R, OGA, PRKAG1, ACSL4, ACSS2, PPP1CC, PIP4K2B, ENPP3, PIP4K2A, PHKA2, DHDH, LDHD, KCNJ11, GCG, ADIPOQ, PLCD4, GNE, RYR2, ALDH6A1, CBL, GCGR, GYS2, HAGH, PFKFB2, POMC, MMUT, AKT3, INPPL1, SIK2, ADCY5, GNPDA2, RGN, CCKAR, LDHB, PLCG2, ABAT, PDE3B, CREB3L3, ATF4, TNFRSF1A, ADCY8, SLC27A6, CREB3L2, GAD2, SORD, SOCS4, ECHS1, PLCH1, SUCLG1, KCNMB1, SLC2A5, CRK, UXS1, ITPK1, ACSL1, SHMT1, GALT, SOCS3, SDHA, G6PC2, CHUK, GPI, PGP, AKR1A1, PDPK1, PIK3CB, PHKB, GAPDH, CHRM3, PIK3R5, PPP1R3A, SIRT1, ADH5, ENO3, PTPN11, SLC27A1, GAA, PLCD3, IRS2, CS, SHC1, MINPP1, CYB5R3, PDHB, NFKB1, DLST, MTOR, EIF4E2, NFKBIA, AACS, UGP2, MAP2K1, EHHADH, HAO1, IDH3A, PRKAG3, ADIPOR1, ME3, MAPK9, IDNK, HMGCLL1, MKNK2, TRADD, ATP1B3, PGD, LCT, BRAF, PRKAG2, INPP5D, IRS1, IDH1, RXRG, EP300, ACSS1, ACO2, GALE, IPMK, G6PC3, DLD, IMPA1, IDH3B, PCCA, PRKAR1A, IDH3G, NANS, EIF4E, PIP5K1A, CAT, KCNMB4, CHIA, TALDO1, SHC2, CACNA1C, CREB3L1, JAK2, SHC3, MTMR4, PCCB, SNAP25, HK1, PIK3C3, SLC2A2, GLA, ACSM3, RELA, PRKAA2, SREBF1, CACNA1S, IKBKB, PRKAB2, TIGAR, SLC27A5, PIP5K1B, DLAT, G6PC1, MDH1, GNPNAT1, GMPPB, GRHPR, XYLB, FXYD2, UAP1, NPY, RPS6KA3, B4GALT2, MCEE, PIP4K2C, ACADS, ADIPOR2, ACSBG1, FH, GNA11, GNPDA1, PGM2L1, SOCS2, PCK1, PTPN1, RAF1, STK11, GANC, INPP5K, PFKFB4, ATP1A1, ACSBG2, CYB5R2, PPARGC1B, MLXIP, SYNJ1, PRKAR1B, TKFC, HEXA, RIMS2, PPP4R3A, ATP1B4, ACSL5, PLCB1, PRPS2, MTMR1, PGLS, IMPA2, GNAQ, PFKL, ACOD1, FOXO1, CACNA1D, RPS6KA6, ADCY3, GFUS, PRKAA1, PLCZ1, ACAT2, FBP1, HAGHL, FCSK, NRAS, GLDC, KCNU1, PPP3CB, PLCD1, AKT1, CALML3, ALDH5A1, PYGL, BCKDHB, PMM2, PFKP, EIF4E1B, ADCY2, HMGCL, GALK1, PDX1, KCNN2, MTMR14, PRKCQ, PTPA, RAPGEF1, PFKM, MPI, PRKAR2A, LEPR, PFKFB1, AMT, ATF2, ITPR1, PTPRF, DERA, FASN, RBKS, IDH2, RPIA, CAMK2G, NANP, PPP1R3D, GFPT1, ACYP1, INSR, MAPK10, RAPGEF4, GRB2, BPGM, PPP3CC, HK2, KCNN3, PHKA1, BDH1, CRKL, TRAF2, STX1A, GSK3B, PPARA, GLO1, B4GALT1, PYGB, SYNJ2, NFKBIB, PIK3CD, HADHA, GBE1, FPGT, PRKCZ, PPP1R3E, ACACB, INPP4B, PMM1

Column: 12864_2018_4647_MOESM7_ESM.xlsx-orthologs_of_698human-Human_Gene_stable_ID; 12864_2018_4647_MOESM1_ESM.xls-human_gene-Ensembl_Gene_ID; 12864_2018_4647_MOESM1_ESM.xls-human_transcript-Ensembl_Gene_ID
Genes (638): SDHD, B4GALT1, LDHB, HMGCS1, FXYD2, ENO2, PRKAG1, RBKS, ACACB, GALT, PRPS2, GSK3A, GCK, PRKAG3, HKDC1, UGT2B28, SHC3, MKNK2, PIK3CA, GPR119, MLX, RPS6KB1, SOCS1, ACO1, ATF2, NAGK, CAMK2B, UGT2B15, SOS2, GUSB, PLCB3, PIK3CD, CREB3L4, HOGA1, PCCA, TKT, SLC27A2, ACYP1, FBP1, PPP1R3A, UGT1A1, SHC4, TKTL1, PIKFYVE, DLD, SOCS3, NPY, PGM1, MTMR1, GNPNAT1, CHIA, BDH2, PIK3CG, PMM1, GNAQ, PDHX, PIK3R2, GBE1, INSR, RAPGEF4, BPGM, MAPK9, PGLS, AKR1B1, MDH2, AMY2A, CALML3, RELA, GMPPB, G6PC2, LDHD, SUCLG1, ATP1A4, PPP4R3B, CBLB, RPIA, ADCY7, ENO3, NR1H3, OXCT2, UGT2B11, MIOX, LALBA, SLC27A1, TSC2, GCG, TREH, AGL, PFKP, HAO1, PIP4K2B, ECHDC1, PCK1, PRMT1, PRKCD, ADCY8, INPP5B, OGDHL, GFPT2, PKM, GLYCTK, RPS6KA2, LIPE, PRKAA1, PIP5K1A, PIK3C2B, MTMR6, DHRS13, ADCYAP1, PLCZ1, STK11, ITPR1, STAT3, MTOR, PRKACG, ATP1B1, PDE3B, SLC27A6, PGM2L1, ADPGK, ADIPOR1, UGT1A6, LCT, AFMID, KCNN4, ALDH3A2, PPP1R3E, UGT2A1, RGN, OXCT1, UAP1, PIK3R1, SHMT1, SYNJ1, MTMR2, ACSM2B, AKR1A1, PIP4K2C, SUCLA2, ALDH7A1, INPP4B, PPP3R2, PDX1, CPT1C, INPP5D, ATP1B2, PDPK1, DHDH, CAMK2A, CS, PGM3, OGA, GYS1, RPS6KA6, ELK1, ACSS2, MMUT, AACS, PDHB, ACO2, TKFC, ALDH9A1, TAS1R2, PLCB4, AKR1B15, PPP4C, LTA, NRAS, PFKM, AKT1, CHIT1, CREB3, HMGCL, UGP2, GCGR, ACSL3, EIF4E2, HYI, EHHADH, KRAS, PPP3CC, PFKFB4, PIP4K2A, LOC102724428, ADH4, NFKB1, PPP1CA, FH, AMY1B, PI4K2A, PRKAB1, ACSBG1, KCNU1, ADIPOR2, IDH1, TRIB3, RENBP, CREB3L1, ACSM1, INPPL1, IRS4, ABCC8, GAD2, G6PD, IDH3G, ADH1B, INPP5E, ADH6, NOS3, ISYNA1, ADCY4, SLC27A3, PRKAR1A, SLC2A5, SORD, GNE, RPEL1, TNFRSF1A, MTMR3, UGT2A2, CBLC, PGM2, ME1, PHKG2, GRHPR, HMGCS2, PHKG1, PRKACB, SHC1, VAMP2, HAGHL, ADH1C, FLOT1, GIP, IKBKB, ITPKA, CAMKK2, ADIPOQ, LEPR, MKNK1, ACLY, NANP, SH2B2, ITPR2, LDHAL6B, ACSL4, GNPDA1, DERA, CAMK2D, RPS6KA3, CREB1, MPI, LDHC, MCEE, FASN, RYR2, ALDH1A3, ADCY2, ECHS1, SLC2A4, GLA, LDHA, KCNMB4, EIF4E1B, ENPP1, CMAS, PKLR, PGK1, IPMK, CAT, ACSL6, RHEB, PCLO, CALML6, DLST, PDHA1, GPI, MAPK3, IKBKG, PRKCA, RAPGEF1, GFPT1, PGAM2, SLC27A5, PTPN11, KCNJ11, PTEN, TKTL2, UGT2B4, TRADD, CALML5, ALDH5A1, ADH7, ALDH3A1, CAMKK1, BCKDHA, KCNMB1, IPPK, KCNN1, TNFRSF1B, ADCYAP1R1, CYB5R1, GBA3, ATF4, PPP3R1, CHUK, INPP1, SYNJ2, PPP1CB, PYGM, PRKCZ, CPT1B, AKR1E2, CYB5R2, TPI1, CREB5, ACADS, PRPS1, RXRG, SLC2A2, OVGP1, PRKCB, ACSM5, PFKFB3, ADCY1, GALK1, BPNT2, PRKAR2A, DCXR, ME2, PYGL, BRAF, PFKFB1, ATP1A2, HADH, GNAS, PLCH2, TSC1, HIBCH, ADCY3, ACSL5, MLXIP, GNPDA2, SDHB, INPP5J, SLC37A4, IDH2, EIF4EBP1, RAB3A, PPARGC1A, INPP5A, ALDOB, UGT1A8, AKT3, PFKFB2, PTPRF, CYB5R3, PIK3C2A, HK3, KCNN3, CRK, PRKAB2, GNA11, PPP1R3B, PYGB, CALM3, STX1A, PPP3CB, FFAR1, EIF4E, MDH1, UGT2A3, TRAF2, TALDO1, PDHA2, SORBS1, PIP5K1B, PLCD1, PLCH1, RXRB, FLOT2, PHKA1, ACADM, PRKCQ, TNF, AMT, IMPA2, INS, EXOC7, MGAM, MAPK10, SOS1, MTMR8, MTMR7, PI4K2B, MAPK1, FPGT, AMDHD2, PGAM4, ALDOC, MTMR14, RPS6KB2, G6PC3, ALDH1B1, GFUS, IDH3A, ALDH6A1, ACSM3, HRAS, ITPKC, SNAP25, ALDH3B1, SREBF1, KCNMA1, SLC2A1, UGT1A10, GLUL, ACSS1, NFKBIE, BDH1, RHOQ, PRKCE, PPP1R3F, PRKACA, GSK3B, UAP1L1, PPP3CA, UGT2B10, GMDS, AKR1B10, PRKAR1B, LEP, KCNMB3, ALDH3B2, GLB1, PTPN1, ME3, RPTOR, ACACA, MAP2K1, XYLB, PPP1CC, GLDC, IDH3B, AMY1A, PPP4R3A, HADHA, PIK3R5, PMM2, PIK3CB, RXRA, PIP5K1C, CHRM3, HMGCLL1, PIP5KL1, OCRL, SDHA, UGDH, ACSBG2, SOCS2, BAD, NFKBIA, CRTC2, IRS2, HK2, ACSL1, MINPP1, PC, GYS2, RAF1, PLCG1, ENO1, ARAF, ADH5, PRPS1L1, PIK3C2G, TRPM4, TAS1R3, ACSS3, PRKAR2B, MLYCD, NPL, ADCY9, ALDOA, TIGAR, RPS6KA1, GAD1, PLCE1, HAO2, CYB5R4, CALM2, AGXT, GALM, CALM1, HK1, DBT, LDHAL6A, PRKCI, GAPDHS, GRB2, P3R3URF-PIK3R3, PLCB1, ATP1A3, PRKAA2, ACAT2, PCK2, ADH1A, ABAT, PPP1R3C, IDNK, NR1H2, CACNA1F, ADCY6, UGT1A7, B4GALT2, KCNN2, UGT2B7, PLCD3, JAK2, PPARGC1B, ALDH16A1, IL6, ATF6B, POMC, CREB3L3, FCSK, HEXB, PLCD4, PGP, GALE, CACNA1S, CREB3L2, GLO1, H6PD, CDIPT, TBC1D4, CRKL, MAP2K2, CACNA1D, ATP1A1, OGDH, CCKAR, MAPK8, KHK, PRKAG2, BCKDHB, RIMS2, ALDH2, HEXA, FBP2, ITPKB, PTPA, ACSM6, ENPP3, UGT1A4, PHKB, GAPDH, GNAT3, INPP4A, SIK1, PPP1R3D, RPS6, KL, ITPR3, TRIP10, PGAM1, PLCG2, PI4KA, PCCB, GAA, GMPPA, PLCB2, ENOSF1, UGT2B17, CACNA1C, ACAT1, OGT, MTMR4, GCSH, CYB5R5, SLC27A4, PIK3R3, CAMK2G, ACOT12, SIK2, IMPA1, PFKL, MLXIPL, CREBBP, SUCLG2, CBL, MTM1, CD36, PRKCG, ADCY5, ACYP2, ATP1B3, SOCS4, ATP1B4, ACSM2A, SHMT2, NFKBIB, KCNMB2, DLAT, PGK2, INPP5K, GANC, SIRT1, ITPK1, PGD, PIK3C3, AGRP, RPE, SI, AMY1C, ACSM4, PPARA, HAGH, INS-IGF2, AMY2B, CPT1A, ACOD1, EP300, PI4KB, UGT1A9, UXS1, SDHC, FOXO1, IRS1, SLC5A1, PHKA2, NANS, G6PC1, CRYL1, L2HGDH, GLP1R, AKT2, SHC2
